Paper: PMC13556139
Gene lists read by software from the paper's tables and supplementary files (Rummagene). Names were converted to human gene symbols, whatever the organism studied; row order is not kept.

Column: v1.xml-Table_2-Probe_ID
Genes (34): ABCG1, ARSB, CASP4, CCDC85C, CDK13, CHAF1B, CHSY1, CPO, CUL2, CYFIP1, CYFIP2, DNAH9, DYNLL1, EFEMP1, GPRC5C, HEPHL1, JAK2, LGALS7, NDST2, NRDE2, OR2W3, PARVA, PSD4, PSPC1, ROPN1L, SELENOH, SIDT1, SPECC1, SPRED2, TMEM123, TRIML2, TSNARE1, WDFY4, ZNF423
